Paper: PMC12864862
Gene lists read by software from the paper's tables and supplementary files (Rummagene). Names were converted to human gene symbols, whatever the organism studied; row order is not kept.

Column: 44318_2025_654_MOESM2_ESM.xlsx-Sheet_1-Gene_Symbol
Genes (85): ALDH3A2, ANKLE2, AREL1, ATP1A1, ATP6AP1, ATP6AP2, BCAP31, CAMLG, CCDC47, CDKAL1, CISD2, CKAP4, CLCC1, CXADR, DDRGK1, DHCR7, DNAJB12, DSG2, EMC3, EMC4, EMC7, EMD, ESYT1, ESYT2, FAR1, FKBP8, HACD3, IMMT, LAMP1, LBR, LEMD3, LRRC59, MBOAT7, MCAM, MMGT1, MOSPD2, MTCH2, MTDH, MXRA7, NOMO2, OSTC, PARP16, PGRMC1, PIGK, PREB, PTTG1IP, RHBDD2, RPN2, RRBP1, SCAMP3, SCD, SCD5, SEC22B, SEC61A1, SEC61B, SEC63, SLC1A5, SLC25A11, SLC25A13, SOAT1, SPCS2, SRPRB, STBD1, STX12, STX18, STX5, TMEM106B, TMEM109, TMEM201, TMEM214, TMEM33, TMEM38B, TMEM9, TMPO, TMX1, TOR1AIP1, TOR1AIP2, UBE2J1, UBXN8, USE1, VAPA, VDAC3, VMA21, VRK2, ZFYVE27
